Gene lists read by software from the paper's tables and supplementary files (Rummagene). Names were converted to human gene symbols, whatever the organism studied; row order is not kept.

Genes (5): COQ8B, UVSSA, MSANTD2, NEK10, PGBD5
Column: fgene-11-591794.nxml--Gene_name
Caption: to frameshifts within exonic regions and one missense variant creating a premature start codon (**Table 2**)  Functional variants detected by whole genome resequencingUVSSALOC112441636LOC407145LOC100848076COQ8BNEK10PGBD5MSANTD2

Paper: PMC7734149
